Paper: PMC11024147
Source: Rummagene, which extracts columns of genes from supplementary tables. Genes are given as human symbols even where the study used another organism, and not in the table's order.

Column: 41540_2024_367_MOESM8_ESM.xls-miRNA_targets_supp_txt-Unnamed_4
Genes (208): KDR, PLK1, CCNA2, TP53INP1, TP73, GSK3B, PPP2CB, ACSL4, CDS2, CASP2, MITF, BTRC, CYP2J2, SMAD4, SMAD2, IL32, FGF2, ADCY6, FGFR1, TGFBR1, CCNE1, MMP9, HMGA1, RPS6KB1, RAF1, CHL1, AKAP12, PCLAF, FBXW7, RARB, SLC6A4, IGF1R, GAB2, PHLPP2, WNT4, ARID3A, NUMB, HGF, INPPL1, ZFAND4, IL12B, UVRAG, HMGA2, IL10, TLR4, OPRM1, FLOT1, ADORA2A, ACVR1, METTL13, SATB2, COL1A2, DDR1, HMGB3, LGR4, SOCS6, TRIM8, CENPF, NRP1, APLN, EZH2, IGF1, TNFRSF10B, HAS2, SOCS3, RAD17, AANAT, BCL2, CDC25B, PDCD4, YAP1, ERBB3, PKD1, PRDM4, DKK3, CDK6, MYH9, CADM1, ZFPM1, TIAM1, NR2E1, KLK10, LRP6, PBX2, PRDX2, MYCN, CASP3, HDGF, ACVR2A, LRP1, PDGFRA, CAPRIN1, CDC25A, NFIL3, IGF2BP2, CORO1C, CLDN11, RARG, CLOCK, FGF9, ANGPT2, STAT1, SNAI2, IRS2, UQCRFS1, CPEB1, RECK, BDNF, TCEAL7, KIF2A, ZYX, SOX5, CCND2, AKT2, IL24, ZEB1, CYLD, LRRC4, FOXO1, NEUROG1, LRRK2, KCNJ10, ZEB2, EGLN2, KRAS, BMI1, APP, IL6, IFNB1, CPEB3, HOXB1, CDKN1A, CCND1, CPEB4, LRIG1, PRDM1, KLK6, IGF2BP1, VEGFA, CHEK1, FN1, CXCL8, CTHRC1, NTRK3, STAT5A, E2F1, BMP4, BCL6, PDK4, SMAD1, HMGB1, TSC22D3, MYB, GREM1, LIN28A, CCL20, NCSTN, HRAS, THBS1, ULBP2, PPM1D, PTPA, NRAS, CDC34, MYC, PAX6, CCNJ, BIRC5, ARHGDIA, SOX6, ANAPC1, MAP4K3, GLS2, BRCA1, ITGB1, BCL2L1, PTEN, BACE1, ITGB3, TNFAIP3, E2F2, WNT1, FOXO3, ITGA5, IDH2, UBAC2, HMOX1, ACSL1, CCND3, IFNG, TRIB2, ERBB2, ASCL1, WEE1, LAMC1, CDKN2A, ERP29, POSTN, MAP7, NTM, AURKB, CHUK, YY1, COL3A1, MED1, ARL2, EZR, GPX4
